Gene lists read by software from the paper's tables and supplementary files (Rummagene). Names were converted to human gene symbols, whatever the organism studied; row order is not kept.

Genes (7): HAO2 GAPDH ADH5 RXRA EPHX2 NUDT7 PTGES3
Column: peerj-11-14646-s012.xls-Results-Unnamed_2; peerj-11-14646-s012.xls-Sheet1-Target_Name; peerj-11-14646-s012.xls-Sheet1-Unnamed_6; peerj-11-14646-s012.xls-Sheet1-Unnamed_24; peerj-11-14646-s012.xls-Sheet2-Target_Name; and 5 more
Caption: Results of RT-qPCR detection of expression levels of model building genes in PCa cell lines (LTC4S)  Click here for additional data file

Genes (8): NUDT7 PTGES3 HAO2 RXRA LTC4S ADH5 EPHX2 GAPDH
Column: peerj-11-14646-s012.xls-Sheet1-Unnamed_14
Caption: Results of RT-qPCR detection of expression levels of model building genes in PCa cell lines (LTC4S)  Click here for additional data file

Genes (308): EHHADH BMPR1B ACOT12 ALOX15B CD36 CYP4F2 GPX2 ACADM PTS MIF OLAH ECHS1 PCTP ADH5 ACBD7 HSD17B3 ADH1A SCD5 PPT1 ALDH3A1 ACOX3 SLC25A20 ACADL ELOVL7 CYP4A11 ALDH3A2 CPT1C ACSL6 GPD1 ENO3 ACSL4 OSTC CRYZ BCKDHB FAAH2 ACSS1 CYP1B1 FABP1 LDHA ENO2 FABP2 PLA2G4A SMS MIX23 EPHX2 SUCLA2 CPT1B MLYCD ALOXE3 ODC1 IDH3G ADH1C GAD2 ME1 ACOX2 CYP2U1 ACOT6 ACBD5 IDI1 ALOX5AP EPHX1 ELOVL6 HSDL2 ACAA2 PTGR1 ALAD CPT2 ACSM6 CBR1 CA2 ADH4 MDH1 ALOX15 ALDH9A1 SUCLG1 MMAA LTA4H ELOVL1 CBR3 PTGES3 HACD4 GPX1 RETSAT ACOT4 ACBD6 DBI GRHPR HADH FADS1 ACOT11 APEX1 AUH DLD HMGCL GAPDHS PTGR2 THEM5 ACSL3 HSD17B8 ACSM3 YWHAH FAAH CEL CBR4 PCBD1 ALOX5 UROD HSD17B10 HMGCS2 ACACA ALDH1A1 PON1 PPARA VNN1 SLC27A3 PCCA CYP2C9 ACOT8 DECR2 NTHL1 ACAT1 ACAT2 LTC4S ACOT13 HADHA TDO2 PHYH UGDH ECI2 ACAD10 ACOT2 GLUL CRAT ACSBG1 IDH1 ACOT9 FH HAO2 NUDT7 PRXL2B HCCS ETFDH MGLL PCCB ACOX1 CA6 ADSL SDHD LGALS1 CYP4B1 HACD2 PDHB ABCC1 DPEP1 PTGES2 PRKAG2 CYP2C19 BLVRA CYP4F8 INMT SLC22A5 MCAT PTGDS ACLY GCDH ABCD1 IDH3B ADH6 KMT5A CYP4F11 ACOXL ACOT7 MMUT CYP1A1 CA4 RDH11 SUCLG2 SLC27A2 AQP7 AOC3 DLST TECRL H2AZ1 DPEP2 ALDOA HSP90AA1 SDHC ACACB THEM4 PTGIS ALOX12 AADAT PON3 ELOVL2 CPT1A AWAT1 DECR1 DPEP3 D2HGDH CYP8B1 ADH1B PTGS2 TBXAS1 BPHL ACADSB HPGDS PECR SCP2 PON2 CYP4F22 HSD17B7 PPARD ACBD4 CIDEA AKR1C3 ALDH1B1 CYP4F3 PRDX6 SLC25A1 PTPRG AMACR RAP1GDS1 NBN THRSP HACD1 G0S2 HACL1 ALOX12B HACD3 CD1D NUDT19 ACSL1 GPD2 MDH2 MCEE FASN PSME1 UROS RXRA CYP1A2 PTGES HPGD ECH1 ELOVL3 MAPKAPK2 ERP29 HADHB PDHA1 MID1IP1 ADH7 NDUFAB1 SCD ACAA1 HSPH1 HSD17B11 ELOVL4 MECR RDH16 METAP1 ACADVL ACSL5 SDHA FADS2 ECI1 PRKAA2 PTGS1 CPOX HSD17B4 ADIPOR2 GGT1 ALDH2 UBE2L6 CYP2J2 ALDH7A1 NCAPH2 HMGCS1 ACOT1 PPT2 MAOA DHCR24 ACSF3 S100A10 GPX4 TECR CYP2C8 GSTZ1 ACO2 NSDHL ACSF2 CROT GABARAPL1 ACAD11 HTD2 CYP4A22 SLC25A17 IL4I1 SERINC1 FMO1 MORC2 TP53INP2 REEP6 ACADS PRKAB2 ELOVL5 GGT5 HIBCH HSD17B12 ACSBG2
Column: peerj-11-14646-s009.xlsx-Sheet1-gene
Caption: obtained according to earlier research results and the Molecular Signatures Database, as shown in **Table S3**  List of genes related to fatty acid metabolism  Click here for additional data file

Paper: PMC9838212
